Gene lists read by software from the paper's tables and supplementary files (Rummagene). Names were converted to human gene symbols, whatever the organism studied; row order is not kept.

Genes (27): JPH1, SIX4, TP53, COPA, KIAA1217, SLC25A13, TK1, ZBTB1, LACTB, HSPA9, CCDC102A, STT3A, TRAF3, FAR1, HSPB1, BAG2, PHKB, SIX2, U2SURP, MLF2, EYA3, SIX5, CAD, SHMT2, TOMM22, CHERP, RER1
Column: mmc3.xlsx-Hits_-_Eya3Δexon7-Unnamed_2
Caption: in HEK293T cells followed by mass spectrometry-based proteomic analysis (Figures 4C and 4D and **Data S2**)  Data S2. Results from the mass spectrometry studyInteractors were defined as those with FC > 2 and p < 0.05, compared to HA tag control

Genes (37): SSR4, SLC25A5, TRAF3, U2SURP, HSPB1, STT3A, KIAA1217, RACK1, RER1, COXFA4, COPA, SIX4, CCDC102A, RBM14, AGK, XPO1, TP53, PHGDH, ATP2A2, EYA3, KIF23, AIFM1, LACTB, ZBTB1, BAG2, SLC25A11, CAD, FAR1, SLC25A13, HSPA9, TK1, MLF2, ATP1A1, CHERP, PHKB, SIX2, SIX5
Column: mmc3.xlsx-Hits_-_Eya3_exon7-Unnamed_2

Paper: PMC10665822
